Paper: PMC5037890
Source: Rummagene, which extracts columns of genes from supplementary tables. Genes are given as human symbols even where the study used another organism, and not in the table's order.

Column: 40246_2016_89_MOESM1_ESM.docx-0-AAAS
Genes (96): CACNB4, ALDH7A1, ARID1A, BAG3, ACO2, AP4E1, ANO3, ADAR, CPLANE1, C12orf57, ABAT, AP4M1, ATR, ATP2A1, ARL13B, HDAC4, ATXN2, AP4B1, ASCL1, CAPN10, ATP1A2, CAMTA1, AFG3L2, AR, ATXN3, BDNF, AHI1, AGRN, CACNA1G, ACTG1, ATCAY, ARFGEF2, AGTR2, BSCL2, ATP13A2, CACNG2, ACTA1, COQ8A, BCS1L, ATXN8, ABHD12, ALDH5A1, AP4S1, ATP5F1E, ACAD9, ATL1, BRAT1, ARHGEF6, C19orf12, ATPAF2, B3GALNT2, ATP1A3, AP5Z1, AP1S2, ANO5, ATXN1, ARNT2, ATP7A, C9orf72, BIN1, CA8, ADK, ARL14EP, ARHGEF9, ATXN10, ACY1, AMPD1, ATRX, ASPM, ATN1, AARS2, AARS1, ASCC3, AUTS2, ARX, APTX, ADRA2B, ARSA, BRWD3, ATXN7, ACTB, AFF2, APOB, AIMP1, ARID1B, ATP2B3, ACSL4, BUB1B, MTRFR, ADSL, ATP6AP2, ALS2, ANO10, CACNA1A, ANG, ABCD1

Column: 40246_2016_89_MOESM1_ESM.docx-0-CAPN3
Genes (96): CLN8, CNTNAP2, CHRNB1, DES, CDH15, CSNK1D, CASP2, CHMP2B, COX14, CLN5, CCDC78, CYP7B1, CYP2U1, CLN3, DIP2B, CDON, CHKB, CYP27A1, CHRNA2, DCX, DNM2, CTSD, CHAT, COQ5, COA5, CP, CEP135, DHTKD1, CEP152, DPAGT1, CHMP1A, CNBP, DCC, CHRNB2, DNAJC5, CEP41, DAG1, CCNA2, CSF1R, CAV3, CCT5, CHRNA1, DDHD1, CSTB, CRADD, DNA2, DNAJB2, CDC6, COL4A2, CASK, CTNNB1, DCTN1, CLN6, CEP57, DPYD, DLG3, DNAJB6, CUL4B, COX15, CRBN, CNTN1, CLCN2, COL6A1, CEP63, DIS3L2, CCDC88C, KNL1, CFL2, CDK5RAP2, DPM2, DMPK, DMD, CNKSR1, DNMT1, DDHD2, CHRNG, CLCN1, CHRND, COL6A3, COX6B1, CC2D1A, DARS2, CRYAB, PMP22, COLQ, DOK7, COQ6, CPA6, COX10, CHRNE, CDKL5, CPAP, COL6A2, COG6, CHRNA4, COQ2

Column: 40246_2016_89_MOESM1_ESM.docx-0-DRD2
Genes (97): FOXP2, GLI2, FOXG1, GNB4, ADGRV1, GABRD, FARS2, EXOSC3, EIF4G1, GBA2, DYRK1A, ELP2, EGR2, FUS, DST, HYCC1, GLRB, GIGYF2, GNAL, EIF2B2, DRD4, GJC2, GAD1, HEXA, GABRB3, GRIN2B, ENTPD1, DYNC1H1, EIF2B3, FHL1, GFPT1, GATM, GPHN, EFHC1, FGF14, GFAP, FTSJ1, ERLIN2, GDAP1, GALC, DRD5, FGD1, FOXRED1, GAMT, GJB1, FA2H, GON4L, EIF2B4, FGD4, GOSR2, FTL, FASN, FLVCR2, GFER, GAN, FBXO7, GRM1, EARS2, GABRA1, EEF1B2, FIG4, HCFC1, FOXP1, RETREG1, GRIK2, EMX2, ERBB3, POMGNT2, FXN, GRIN2A, FASTKD2, GLRA1, GATAD2B, FOLR1, FLNC, GRIA3, GNE, GRIN1, FKRP, GDI1, FUZ, HDAC4, EPM2A, ADGRG1, FMR1, HEPACAM, GRN, FKTN, EIF2B1, DYSF, EMD, EIF2B5, EPB41L1, GABRG2, FRY, HDAC1, FLNA

Column: 40246_2016_89_MOESM1_ESM.docx-0-HINT1
Genes (99): MED17, MBD5, LRRK2, INPP5E, LDB3, MPZ, HUWE1, H4C2, MT-ATP6, HSD17B10, HK1, MOG, ISCU, MT-CO2, LAMC3, KCNQ3, INF2, MLC1, HYLS1, MAGT1, LGI1, MFSD8, LINS1, MATR3, MPP3, INPP4A, MECP2, KCNJ10, IGBP1, HTRA2, HSPB8, MCPH1, MPDZ, MRE11, MAOA, LITAF, L1CAM, ITGA7, KIF1A, IQSEC2, MMD2, MED25, IGHMBP2, KDM5A, HSPB1, WASHC5, H3-4, KDM6B, HSPB3, KIRREL3, MED13L, MED12, JPH3, LMNA, KIF7, MED23, MEGF10, HSPD1, IER3IP1, ITM2B, IAPP, KANK1, MSTN, KARS1, KIF5A, LMNB1, HOXB1, HOXD10, KDM5C, MT-ATP8, CRPPA, ELP1, MR1, LAMA1, KCNC3, KCNT1, KBTBD13, ITPR1, KCTD7, KCNQ2, MAPT, HSD17B4, MAPK10, MPC1, LARGE1, KIF1B, LRSAM1, MRI1, MAN1B1, IL1RAPL1, MRPL3, LRPPRC, MFF, HTT, MEF2C, KCNA1, KCNMA1, LAMA2, LAMB1

Column: 40246_2016_89_MOESM1_ESM.docx-0-MT-ND3
Genes (97): NDUFS3, PEX26, PHF8, MTMR2, NBN, NTRK1, NDUFS8, PEX6, OPTN, MT-ND4, PEX14, PANK2, ORC6, NDUFAF3, PC, NLGN3, NDUFS5, PEX16, MUSK, PEX12, MTM1, NRXN1, NAGA, NHLRC1, NDUFS2, PDHB, NDUFS4, MYH3, NDUFV2, PDHX, OCLN, NDUFAF5, NUP62, PDYN, PABPN1, NDUFAF6, NFU1, NPC1, PEX1, PHC1, ORC1, NIN, NDUFA11, MYH2, NDE1, NDUFAF1, MYOT, PAFAH1B1, NDUFA12, NPC2, NDUFS7, NOP56, PEX5, NDUFA2, NKX2-1, NUBPL, PRKN, NDUFB3, NEB, NDUFA9, NDUFS6, NDUFAF2, PDGFRB, PCDH19, PFN1, NIPA1, PAK3, MYBPC1, PARK7, PACS1, OPHN1, MTFMT, NDUFA7, PEX3, NDUFAB1, MYH8, PECR, MYH7, NDUFS1, NGF, NDST1, NDRG1, NEFL, OCRL, PEX2, NOL3, NDUFAF4, NDUFA1, NDUFA10, NDUFV1, NLGN4X, MTPAP, MYF6, PARP1, PDSS2, PDX1, PDHA1

Column: 40246_2016_89_MOESM1_ESM.docx-0-PHGDH
Genes (98): RTTN, PIK3R2, RGS7, RAD50, PSEN1, PTEN, SCN4A, POMGNT1, ROGDI, RTN2, RAB7A, PRKCG, SBF2, PINK1, RAPSN, SETX, PSEN2, POLR3A, PLEKHG5, SCN9A, RPS6KA3, SHROOM4, SHANK3, PIGN, RNASEH2C, PNKP, RAB18, SGCA, PHYH, PIK3R5, SGCD, RABL6, RNASEH2B, RNASEH2A, PMP22, PNPLA6, POLR3B, PRNP, PPP2R2B, PHOX2B, PRX, PMM2, PIP5K1C, RARS2, RPGRIP1L, PRICKLE1, PLA2G6, RMND1, SACS, PRPS1, PNPLA2, PRSS12, SCAPER, SCARB2, SEPSECS, SCN8A, SH3TC2, SGCE, PRICKLE2, SCN1A, SDHAF1, POMT2, REEP1, SGCG, RAB39B, PLEC, SAMHD1, SELENON, SCN2A, SCO1, SGCB, RELN, PRKRA, RNASET2, SC5D, SHANK2, PLP1, SHH, PTCH1, PRRT2, PNPO, SCO2, PSAP, SERPINI1, PRMT9, PNKD, POLG, RYR1, SDHA, RAI1, PQBP1, PPT1, RNF170, RBBP8, PLCB1, POMT1, SCN1B, RALGDS

Column: 40246_2016_89_MOESM1_ESM.docx-0-SIGMAR1
Genes (99): TFG, TRIM32, STIL, SLC20A2, TPM2, SMS, SLC31A1, SMARCA2, THAP1, TAF2, CRIPTO, STXBP1, SPTAN1, SUCLG1, TH, TACO1, TCAP, TGM6, TECR, TPK1, SYP, TPM3, SNCA, SLC9A6, SNIP1, TARDBP, SOD1, SLC25A22, TMEM216, TECPR2, TNNT3, SIX3, SNAP29, SURF1, SPG7, SLC12A6, TRMT1, TRAPPC9, SPG21, SMARCA4, SLC52A2, ST3GAL3, SMN1, SLITRK1, SLC25A19, SYN1, SPTLC2, ST3GAL5, TRPA1, SLC30A10, SIL1, TREM2, TDP1, STRADA, SLC1A3, TCTN1, TK2, RXYLT1, TNNI2, SLC52A3, SPR, TGIF1, TBC1D24, SYNGAP1, TIA1, STIM1, TMEM67, STAMBP, TMEM237, SOBP, SLC5A7, SMARCB1, SPART, SPTLC1, SLC33A1, SLC6A3, TOR1A, TREX1, SRPX2, TBP, SYNE2, SLC6A8, SPTBN2, TMEM135, SLC35A2, SPAST, SNCB, SUOX, TPP1, TMEM138, SLC2A1, SLC6A5, SYNE1, SYT14, SPG11, SMCHD1, TNNT1, TAF1, TMEM70

Column: 40246_2016_89_MOESM1_ESM.docx-0-TRPV4
Genes (63): TUBB2B, ZBTB40, TSC2, TSPAN7, ZNF711, ZNF335, VPS37A, ZCCHC8, TTN, TUSC3, VAPB, YARS1, TUBA1A, VMA21, TUBB4A, TUBA8, UQCRQ, ZNF674, UBE2A, TSEN2, WDR45B, VPS33B, UQCRC2, TSFM, VPS13A, TTC19, ZIC2, ZDHHC9, WDR62, UPF3B, TSEN34, TTI2, TTPA, TUBGCP6, ZNF81, ZNF526, ZFYVE27, VANGL1, UQCRB, UROC1, ZFYVE26, VLDLR, TSEN54, VRK1, ZNF592, WNK1, VCP, TTBK2, ZEB2, WDR45, ZNF41, TYROBP, WDR81, TSC1, TUBB3, UBA1, UBQLN2, ZDHHC15, UBR7, TUFM, TYMP, VPS35, UBE3A
